Gene lists read by software from the paper's tables and supplementary files (Rummagene). Names were converted to human gene symbols, whatever the organism studied; row order is not kept.

Genes (13): CCR7 CD96 CTLA4 CXCR1 CXCR2 CXCR3 CXCR4 KLRC1 KLRC2 KLRK1 NCR3 PVRIG TIGIT
Column: pharmaceutics-16-01143.nxml-Table_2-NK_Cell_Receptor

Genes (12): CCR7 CD96 CTLA4 CX3CR1 CXCR1 CXCR2 CXCR3 CXCR4 HAVCR2 KLRC2 KLRK1 TIGIT
Column: pharmaceutics-16-01143.nxml-Table_1-Receptor_Molecule

Paper: PMC11434712
